Paper: PMC5003894
Gene lists read by software from the paper's tables and supplementary files (Rummagene). Names were converted to human gene symbols, whatever the organism studied; row order is not kept.

Column: fpls-07-01258.nxml--Materials; fpls-07-01258.nxml--Introgression_lines_ILs
Caption: Table **3**  Variation in cytosine methylation across the partial introgression lines (IL1-12)IL1IL2IL3IL4IL5IL6IL7IL8IL9IL10IL11IL12Average
Genes (11): IL4, IL3, IL1A, CXCL8, IL5, IL11, IL7, IL6, IL9, IL10, IL2
